Paper: PMC11233254 (part 1 of 2)
Source: Rummagene, which extracts columns of genes from supplementary tables. Genes are given as human symbols even where the study used another organism, and not in the table's order.

Column: ugad001.nxml-Table_6-Gene; ugad001_supplemental_file.xlsx-Supplementary_Table_S7-Gene
Genes (61): ACAD9, ATXN7L3, CHERP, CHMP2A, COX4I1, CPSF2, DDX11, DDX49, DNAJC19, DPF1, DRAM1, DUX4, EEF2, EIF2S3, F2R, FDX2, GOLGA8O, GPN2, ISCA2, KDM2A, LIG3, LRP1, MAOA, MRPL43, MRPS14, MRPS21, MTIF2, MYBBP1A, NOL10, P4HB, PCBP1, PDE4DIP, PDPK1, PLEKHF2, POLR2A, POLR2J, PPP2R1A, PTRH1, PWP2, RAD51, ROS1, RPL28, RPL3, RPL36, RUVBL1, SBNO1, SDHA, SERINC3, SLX4, SMC2, SMC5, TAF6, TCIRG1, TP53RK, TPT1, TRRAP, TUBB4B, TXN, UBE2I, VPS25, WAPL

Column: ugad001_supplemental_file.xlsx-Supplementary_Table_S1-Gene
Genes (952): AAMP, AARS1, ABCF1, ABHD15, ACAD9, ACD, ACOT6, ACTR1A, ACTR2, ADSL, AFG2B, AFG3L2, AHR, AKR7A3, ALDOA, ALG13, AMY1B, ANAPC1, ANAPC11, ANAPC7, ANKRD13D, ANKRD20A1, ANLN, AP2B1, AP2S1, AP3B1, AQR, ARC, ARHGEF10L, ARL6IP4, ARMC7, ARNT, ASPN, ATOX1, ATP5F1A, ATP5F1D, ATP5F1E, ATP5MC2, ATP5ME, ATP6V0C, ATP6V1A, ATP6V1B2, ATXN7L3, AURKAIP1, AURKB, B4GALT7, BANP, BARD1, BCL11A, BCL2L1, BCS1L, BHLHE40, BIN1, BLM, BOP1, BRAF, BRCA1, BRI3, BTNL9, BUB1B, BUB3, C12orf57, C1QBP, C2, C4BPA, CAB39, CALCB, CALHM1, CALM3, CAPZB, CARS1, CARTPT, CCDC141, CCDC154, CCDC30, CCN6, CCNF, CCNH, CD320, CDC5L, CDCA8, CDH1, CDK1, CDK12, CDK5RAP2, CELSR3, CENATAC, CENPK, CENPM, CENPX, CEP192, CFAP298, CFAP70, CFLAR, CGAS, CGB5, CHCHD1, CHCHD10, CHD4, CHD8, CHERP, CHMP1A, CHMP2A, CHMP3, CHMP4B, CHMP5, CHMP6, CHURC1-FNTB, CIAO1, CIAO3, CIROZ, CIT, CLP1, CLTB, CLUH, CMKLR2, CMPK1, CNNM4, COA3, COA5, COA6, COASY, COG4, COG6, COL9A3, COP1, COPS3, COPS5, COPS6, COQ2, COQ6, COQ7, COX11, COX15, COX17, COX18, COX20, COX4I1, COX5A, COX6A1, COX6B1, COX7C, CPAMD8, CPSF2, CPZ, CS, CSTB, CT47A7, CTBP2, CUL3, CWC15, CWC27, CYBRD1, CYC1, CYCS, CYP1A2, DACH2, DAD1, DAGLA, DAP3, DAPK2, DAZAP2, DBR1, DCAF13, DCAF7, DCTN1, DCTN2, DCTN5, DDX11, DDX20, DDX23, DDX27, DDX46, DDX49, DDX54, DENND5B, DEPDC4, DHFR2, DHPS, DHX15, DHX37, DHX38, DHX9, DIMT1, DIS3, DLAT, DNAJC11, DNAJC17, DNAJC19, DNLZ, DNM1L, DNMT1, DOHH, DOLK, DOT1L, DPAGT1, DPF1, DPH3, DPH5, DR1, DRAM1, DRC5, DSG2, DTYMK, DUT, DUX4, EARS2, ECSIT, ECT2, EEF1A1, EEF2, EFEMP2, EIF1AX, EIF2B2, EIF2B3, EIF2B4, EIF2S3, EIF3CL, EIF4E, EIF6, ELAC2, ELL, EMG1, ENO1, EPC2, EPG5, ERAP1, ERCC2, ERCC3, ETFB, EVI2A, EVI2B, EXOC3L2, EXOSC10, EXOSC2, EXOSC6, EXOSC8, EXOSC9, F2R, F8A1, F8A3, FAM25G, FAM53A, FASTKD1, FASTKD5, FAU, FBL, FDX2, FEN1, FER1L6, FIP1L1, FLT4, FNBP1, FNBP4, FNTA, FOXA2, FOXC1, GADD45GIP1, GALNT8, GAPDH, GARS1, GATB, GATC, GCSAM, GDAP2, GEMIN4, GEMIN7, GEMIN8, GET3, GFER, GFM1, GGPS1, GH1, GINS2, GINS4, GLRX, GLRX5, GNA13, GNAQ, GNL3, GOLGA6L1, GOLGA6L10, GOLGA6L4, GOLGA8O, GOSR2, GPHRA, GPHRB, GPI, GPN2, GRIK2, GRPEL1, GRSF1, GTF2B, GTF3C3, GTPBP10, GTPBP3, GTPBP6, GYPE, H3C14, HARS1, HARS2, HAUS4, HAUS5, HAUS7, HECTD1, HHEX, HIRA, HK2, HMGCL, HMGCR, HMGCS1, HNMT, HNRNPH1, HNRNPK, HSD17B10, HSPA5, HSPA8, HSPE1, HUS1, HYPK, IARS1, IARS2, IBA57, IDH3A, IER3IP1, IFRD2, IL17A, IMMT, IMP3, INTS4, IPO13, IQSEC3, IRS4, ISCA2, ISY1, ITGA2B, ITGA3, ITIH1, ITPA, JMY, KBTBD12, KBTBD3, KCNJ1, KCNJ8, KCNK2, KDM2A, KEAP1, KIF4A, KIF5C, KLF5, KPNB1, KRTAP21-3, KRTAP3-2, KRTAP4-2, KTI12, LAMB3, LAMTOR2, LARS2, LHFPL2, LHX9, LIAS, LIG3, LILRA1, LIPT1, LIPT2, LONP1, LRP1, LRP12, LRRC14B, LRRC37A, LRRC37A3, LRRC59, LRRTM2, LSG1, LSM11, LSM2, LSR, LTO1, LUC7L3, LY6E, LY6G6C, LYRM1, MACROD2, MALSU1, MAOA, MAP1LC3A, MAP3K20, MARS1, MARS2, MAU2, MBTPS1, MC1R, MCAT, MCM2, MCM3, MCM3AP, MCM5, MCM7, MDN1, MECR, MED12, MED13L, MED18, MED26, MED8, MEIOB, MEPCE, METTL1, METTL13, METTL16, METTL3, MIB1, MICOS10, MIOS, MIS18A, MLPH, MLST8, MMD2, MMS22L, MOCS3, MOSPD2, MRE11, MRPL10, MRPL17, MRPL19, MRPL21, MRPL27, MRPL34, MRPL36, MRPL38, MRPL39, MRPL41, MRPL43, MRPL44, MRPL46, MRPL52, MRPL53, MRPL57, MRPS11, MRPS12, MRPS14, MRPS16, MRPS18A, MRPS18B, MRPS2, MRPS21, MRPS23, MRPS24, MRPS25, MRPS26, MRPS27, MRPS30, MRPS33, MRPS34, MRPS5, MST1, MTERF4, MTG1, MTG2, MTHFD1, MTIF2, MTO1, MTOR, MTPAP, MYBBP1A, MYC, NAA10, NARS2, NBEA, NDUFA1, NDUFA10, NDUFA2, NDUFA8, NDUFA9, NDUFAF1, NDUFAF2, NDUFAF8, NDUFB10, NDUFB11, NDUFB3, NDUFB4, NDUFB5, NDUFB7, NDUFB9, NDUFS2, NDUFS3, NDUFS5, NDUFV1, NEDD8, NEK1, NEK7, NELFCD, NFKB2, NHP2, NLE1, NMD3, NOA1, NOB1, NOC2L, NOC4L, NOG, NOL10, NOP10, NOP14, NOP16, NOP56, NOSTRIN, NQO1, NR2C2AP, NRF1, NSD1, NUBP1, NUBP2, NUBPL, NUDT16L1, NUDT21, NUDT4, NUP43, NUS1, NUTF2, NXF1, NXT1, OGT, OIP5, OR2AT4, OR4C45, OR4C46, OR4F17, OR4P4, OR5T1, ORC1, ORC6, OSBP2, OSBPL9, OXA1L, P2RY2, P4HB, P4HTM, PABIR1, PAFAH1B1, PAXBP1, PAXIP1, PCBP1, PCF11, PCYT1A, PCYT2, PDCD10, PDCD6IP, PDE12, PDE4B, PDE4DIP, PDPK1, PELI3, PES1, PET117, PFDN2, PFDN5, PGA3, PGAM1, PGAM5, PGS1, PHAX, PHB1, PHB2, PITRM1, PITX2, PKMYT1, PLA2G2E, PLAAT4, PLEKHA5, PLEKHF2, PLGLB2, PLK1, PLK4, PLN, PLPP3, PLSCR1, PMF1, PMF1-BGLAP, PMPCA, PNPT1, POLD2, POLE, POLE2, POLE3, POLE4, POLG2, POLR1G, POLR1H, POLR2A, POLR2I, POLR2J, POLR2L, POLR3B, POLR3E, POLR3H, POLR3K, POLRMT, POP1, POP7, POT1, PPARD, PPM1B, PPP1R10, PPP1R11, PPP1R8, PPP2R1A, PPP2R2A, PPP4C, PREB, PRELID1, PRIM1, PRIM2, PRMT1, PRMT5, PROP1, PRPF19, PRPF38B, PRSS2, PSAP, PSD3, PSMA4, PSMB3, PSMB4, PSMB5, PSMB7, PSMC2, PSMD7, PSMG3, PSTK, PTCD3, PTMA, PTP4A2, PTRH1, PWP2, PXDN, PXN, PYURF, QRSL1, RAB1A, RAB33A, RACGAP1, RACK1, RAD1, RAD21, RAD50, RAD51, RAD51C, RAD51D, RAD9A, RANBP1, RANGAP1, RARS1, RBBP6, RBFA, RBM19, RBM39, RBMX, RBMX2, RBX1, RCC1, RECQL4, RER1, RERE, REXO2, RFC2, RFC4, RHBDD2, RNASE10, RNF114, RNF26, RNF4, RNH1, RNPC3, RNPS1, ROS1, RPAP3, RPF2, RPL12, RPL13, RPL17-C18orf32, RPL18A, RPL19, RPL24, RPL28, RPL3, RPL31, RPL34, RPL35, RPL35A, RPL36, RPL6, RPL8, RPLP0, RPN1, RPP21, RPS11, RPS15, RPS15A, RPS16, RPS18, RPS20, RPS24, RPS26, RPS6, RPS6KA3, RPS8, RPSA, RPTOR, RPUSD3, RPUSD4, RRM1, RRM2, RRP15, RRP9, RSKR, RSL24D1, RTEL1, RTTN, RUVBL1, SAMM50, SAP30L, SARS2, SART3, SBDS, SBNO1, SCAP, SCML2, SCTR, SDHA, SDHD, SEC13, SERINC3, SERPINB12, SETD1B, SETD2, SEZ6L, SF1, SF3B1, SF3B5, SFPQ, SFXN1, SGF29, SHQ1, SIRPB2, SKP2, SLC17A4, SLC22A9, SLC25A25, SLC30A9, SLC31A1, SLC38A11, SLC44A1, SLC7A6OS, SLITRK3, SLX4, SMC1A, SMC2, SMC3, SMC5, SMNDC1, SNAI2, SNF8, SNRNP25, SNRNP40, SNRPD2, SNRPD3, SNUPN, SOD1, SOD2, SPANXA2, SPATA2L, SPATC1, SPDYE2B, SPDYE4, SPDYE6, SPEN, SPINK8, SPRYD7, SRF, SRP14, SRRM2, SRSF2, SRSF3, SRSF7, SSRP1, ST3GAL4, STAC3, STARD3, STARD3NL, STAT2, STOML2, STX18, SUFU, SUPT5H, SUPT6H, SV2C, SYS1, TADA1, TAF1B, TAF1C, TAF6, TAF6L, TAF8, TAFAZZIN, TAS2R16, TBC1D3D, TBCA, TBCE, TBP, TCIRG1, TCP1, TEDC1, TEDC2, TENM1, TENT5B, TERF2, TEX9, TFAP4, THAP11, THBS3, THOC2, THOC3, THOC6, TIMELESS, TKT, TMEM242, TMEM35B, TOM1L2, TOMM40, TOMM70, TOP1, TOP2A, TOP3A, TP53RK, TPI1, TPT1, TRAF2, TRAIP, TRAPPC11, TRIAP1, TRIM23, TRMT5, TRNAU1AP, TRPC3, TRRAP, TSC22D2, TSEN2, TSG101, TSLIG1, TSN, TTC1, TTC27, TTF1, TUBA1B, TUBB, TUBB4B, TUBD1, TUBE1, TUBG1, TUBGCP3, TUFM, TUT1, TWNK, TXN, TXNDC15, TXNRD1, U2AF1, U2SURP, UBA1, UBAP2L, UBE2I, UBE2N, UBE2T, UBL5, UBR4, UBXN6, UCP2, UEVLD, UHRF1, UQCC1, UQCR10, UQCRC1, UQCRC2, URI1, UROD, USP36, USP39, USP7, USP9X, UTP11, UTP23, UTP3, UTS2R, UXT, VARS1, VARS2, VDAC1, VIRMA, VPS13D, VPS25, VPS28, VPS35L, VPS36, VPS37C, VPS39, VPS4A, VPS52, VTA1, WAPL, WARS1, WARS2, WASHC1, WASHC4, WDHD1, WDR1, WDR11, WDR18, WDR3, WDR33, WDR4, WDR43, WDR48, WDR74, WDR77, WEE1, XAB2, XIAP, XPO1, XPO5, XRCC3, XRCC6, YARS2, YJU2, ZBTB2, ZC3H12A, ZCCHC24, ZCCHC9, ZCRB1, ZGRF1, ZNF236, ZNF277, ZNF394, ZNF550, ZNF585A, ZNF7, ZNF782, ZNF783, ZNHIT2, ZPR1, ZSWIM7, ZWINT

Column: ugad001_supplemental_file.xlsx-Supplementary_Table_S2-Gene
Genes (772): AAMP, AARS1, ABCF1, ACAD9, ACD, ACTR1A, ACTR2, ADSL, AFG3L2, AHR, ALDOA, ALG13, ANAPC1, ANAPC11, ANAPC7, ANKRD20A1, ANLN, AP2B1, AP2S1, AP3B1, AQR, ARHGEF10L, ARL6IP4, ARNT, ATOX1, ATP5F1A, ATP5F1D, ATP6V0C, ATP6V1A, ATP6V1B2, ATXN7L3, AURKAIP1, AURKB, BARD1, BCL11A, BCL2L1, BCS1L, BHLHE40, BIN1, BLM, BOP1, BRAF, BRCA1, BRI3, BUB1B, BUB3, C12orf57, C1QBP, CAB39, CALCB, CAPZB, CARS1, CCDC30, CCNF, CCNH, CD320, CDC5L, CDCA8, CDH1, CDK1, CDK12, CDK5RAP2, CENATAC, CENPK, CENPM, CENPX, CEP192, CFAP298, CFLAR, CGAS, CHCHD1, CHCHD10, CHD4, CHD8, CHERP, CHMP1A, CHMP2A, CHMP3, CHMP4B, CHMP5, CIAO1, CIAO3, CIT, CLP1, CLTB, CLUH, CMPK1, CNNM4, COA3, COA5, COASY, COG4, COG6, COL9A3, COP1, COPS3, COPS5, COPS6, COQ2, COX17, COX4I1, COX5A, COX6A1, COX6B1, COX7C, CPSF2, CPZ, CS, CSTB, CTBP2, CUL3, CWC15, CWC27, CYBRD1, CYC1, CYCS, CYP1A2, DACH2, DAD1, DAGLA, DAP3, DAPK2, DAZAP2, DBR1, DCAF13, DCAF7, DCTN1, DCTN2, DCTN5, DDX11, DDX20, DDX23, DDX27, DDX46, DDX49, DDX54, DENND5B, DEPDC4, DHFR2, DHPS, DHX15, DHX37, DHX38, DHX9, DIS3, DLAT, DNAJC11, DNAJC17, DNAJC19, DNLZ, DNM1L, DNMT1, DOLK, DOT1L, DPAGT1, DPF1, DPH3, DPH5, DR1, DRAM1, DRC5, DSG2, DTYMK, DUT, DUX4, EARS2, ECT2, EEF1A1, EEF2, EFEMP2, EIF1AX, EIF2B2, EIF2B3, EIF2B4, EIF2S3, EIF4E, EIF6, ELAC2, ELL, EMG1, ENO1, EPG5, ERAP1, ERCC2, ERCC3, ETFB, EVI2A, EXOSC10, EXOSC2, EXOSC6, EXOSC8, EXOSC9, F2R, FASTKD5, FAU, FBL, FDX2, FEN1, FIP1L1, FNBP1, FNBP4, FNTA, FOXA2, FOXC1, GADD45GIP1, GAPDH, GARS1, GATC, GEMIN4, GEMIN7, GEMIN8, GET3, GFER, GGPS1, GINS2, GINS4, GLRX, GLRX5, GNA13, GNAQ, GOLGA8O, GOSR2, GPHRA, GPHRB, GPI, GPN2, GRPEL1, GRSF1, GTF2B, GTF3C3, GTPBP3, H3C14, HARS1, HARS2, HAUS4, HAUS5, HAUS7, HECTD1, HK2, HMGCR, HMGCS1, HNRNPH1, HNRNPK, HSD17B10, HSPA5, HSPA8, HSPE1, HUS1, HYPK, IARS1, IARS2, IDH3A, IER3IP1, IFRD2, IL17A, IMMT, IMP3, INTS4, IPO13, ISCA2, ISY1, ITGA3, ITPA, KBTBD12, KBTBD3, KCNJ8, KDM2A, KEAP1, KIF4A, KIF5C, KLF5, KPNB1, KRTAP4-2, LAMB3, LAMTOR2, LARS2, LHFPL2, LHX9, LIAS, LIG3, LIPT1, LIPT2, LONP1, LRP1, LRP12, LRRC37A3, LRRC59, LRRTM2, LSG1, LSM11, LSM2, LSR, LTO1, LUC7L3, LY6E, LY6G6C, MACROD2, MAOA, MAP1LC3A, MAP3K20, MARS1, MARS2, MAU2, MBTPS1, MC1R, MCAT, MCM2, MCM3, MCM3AP, MCM5, MCM7, MDN1, MECR, MED12, MED13L, MED18, MED26, MEPCE, METTL1, METTL13, METTL16, METTL3, MIB1, MICOS10, MIOS, MIS18A, MLPH, MLST8, MOCS3, MRE11, MRPL10, MRPL17, MRPL19, MRPL21, MRPL27, MRPL34, MRPL36, MRPL38, MRPL39, MRPL43, MRPL46, MRPL57, MRPS11, MRPS12, MRPS14, MRPS16, MRPS18A, MRPS18B, MRPS2, MRPS21, MRPS23, MRPS24, MRPS25, MRPS26, MRPS27, MRPS30, MRPS33, MRPS34, MRPS5, MTERF4, MTG2, MTHFD1, MTIF2, MTOR, MTPAP, MYBBP1A, MYC, NAA10, NARS2, NBEA, NDUFA1, NDUFA10, NDUFA2, NDUFA8, NDUFA9, NDUFB10, NDUFB3, NDUFB4, NDUFB5, NDUFB7, NDUFB9, NDUFS2, NDUFS3, NDUFS5, NDUFV1, NEDD8, NEK1, NEK7, NFKB2, NHP2, NLE1, NMD3, NOA1, NOB1, NOC2L, NOC4L, NOG, NOL10, NOP10, NOP14, NOP16, NOP56, NOSTRIN, NQO1, NR2C2AP, NRF1, NSD1, NUBP1, NUBP2, NUDT21, NUDT4, NUP43, NUS1, NUTF2, NXF1, NXT1, OGT, OIP5, ORC1, ORC6, OSBP2, OSBPL9, OXA1L, P2RY2, P4HB, P4HTM, PABIR1, PAFAH1B1, PAXBP1, PAXIP1, PCBP1, PCYT1A, PCYT2, PDCD10, PDCD6IP, PDE12, PDE4DIP, PDPK1, PELI3, PES1, PET117, PFDN2, PFDN5, PGAM1, PGAM5, PGS1, PHAX, PHB1, PHB2, PITRM1, PITX2, PKMYT1, PLA2G2E, PLEKHA5, PLEKHF2, PLK1, PLK4, PLPP3, PLSCR1, PMF1, PMPCA, PNPT1, POLE, POLE2, POLE3, POLE4, POLG2, POLR1G, POLR1H, POLR2A, POLR2I, POLR2J, POLR2L, POLR3B, POLR3K, POLRMT, POP7, POT1, PPARD, PPM1B, PPP1R10, PPP1R8, PPP2R1A, PPP2R2A, PPP4C, PRELID1, PRIM1, PRIM2, PRMT1, PRMT5, PRPF19, PRPF38B, PRSS2, PSAP, PSD3, PSMA4, PSMB3, PSMB4, PSMB5, PSMB7, PSMC2, PSMD7, PSMG3, PSTK, PTCD3, PTMA, PTP4A2, PTRH1, PWP2, PXDN, PXN, PYURF, RAB1A, RAB33A, RACGAP1, RACK1, RAD1, RAD21, RAD50, RAD51, RAD51C, RAD51D, RAD9A, RANBP1, RANGAP1, RARS1, RBBP6, RBFA, RBM19, RBM39, RBMX, RBMX2, RBX1, RCC1, RECQL4, RER1, RERE, REXO2, RFC2, RFC4, RNF26, RNF4, RNH1, RNPC3, RNPS1, ROS1, RPAP3, RPF2, RPL12, RPL13, RPL18A, RPL19, RPL24, RPL28, RPL3, RPL31, RPL34, RPL35, RPL35A, RPL36, RPL8, RPLP0, RPN1, RPS11, RPS15, RPS15A, RPS16, RPS18, RPS24, RPS26, RPS6, RPS6KA3, RPS8, RPTOR, RPUSD3, RRM1, RRM2, RRP9, RSKR, RSL24D1, RTEL1, RTTN, RUVBL1, SAMM50, SARS2, SART3, SBDS, SBNO1, SCAP, SCML2, SDHA, SDHD, SEC13, SERINC3, SERPINB12, SETD1B, SETD2, SF1, SF3B1, SF3B5, SFPQ, SFXN1, SGF29, SKP2, SLC17A4, SLC30A9, SLC31A1, SLC38A11, SLC44A1, SLC7A6OS, SLITRK3, SLX4, SMC1A, SMC2, SMC3, SMC5, SMNDC1, SNAI2, SNRNP25, SNRNP40, SNRPD2, SNRPD3, SNUPN, SOD1, SOD2, SPATA2L, SPEN, SRF, SRP14, SRRM2, SRSF2, SRSF3, SRSF7, SSRP1, ST3GAL4, STARD3, STARD3NL, STAT2, STOML2, SUFU, SUPT5H, SUPT6H, SYS1, TADA1, TAF1C, TAF6, TAF6L, TAFAZZIN, TBCE, TBP, TCIRG1, TCP1, TEDC2, TENT5B, TERF2, TEX9, TFAP4, THAP11, THBS3, THOC2, THOC3, TIMELESS, TKT, TMEM35B, TOM1L2, TOMM40, TOMM70, TOP1, TOP2A, TOP3A, TP53RK, TPI1, TPT1, TRAF2, TRAIP, TRAPPC11, TRIM23, TRMT5, TRNAU1AP, TRRAP, TSC22D2, TSEN2, TSG101, TSLIG1, TSN, TTC27, TTF1, TUBA1B, TUBB, TUBB4B, TUBD1, TUBE1, TUBG1, TUBGCP3, TUT1, TWNK, TXN, TXNDC15, TXNRD1, U2AF1, U2SURP, UBA1, UBAP2L, UBE2I, UBE2N, UBE2T, UBL5, UBR4, UBXN6, UCP2, UEVLD, UHRF1, UQCR10, UQCRC1, UQCRC2, URI1, UROD, USP36, USP39, USP7, USP9X, UTP11, UTP23, UTS2R, UXT, VARS1, VDAC1, VIRMA, VPS13D, VPS25, VPS28, VPS35L, VPS36, VPS39, VPS4A, VPS52, VTA1, WAPL, WARS1, WARS2, WASHC4, WDHD1, WDR1, WDR18, WDR3, WDR33, WDR4, WDR43, WDR48, WDR74, WDR77, WEE1, XAB2, XIAP, XPO1, XPO5, XRCC3, XRCC6, YARS2, YJU2, ZBTB2, ZC3H12A, ZCCHC24, ZCCHC9, ZCRB1, ZGRF1, ZNF236, ZNF550, ZNF7, ZNF783, ZPR1, ZWINT

Column: ugad001_supplemental_file.xlsx-Supplementary_Table_S5-Gene
Genes (1663): AADAT, AAK1, AARD, ABCC2, ABCC5, ABHD5, ACAD9, ACADL, ACAT2, ACER1, ACHE, ACOT12, ACOT7, ACSM2B, ACTA1, ACTN1, ACVR1C, ACY3, ADAM2, ADAM22, ADAM33, ADAM8, ADAMTS3, ADGRA2, ADGRE1, ADGRE5, ADGRF3, ADGRF4, ADGRG2, ADORA2A, ADRA1D, ADTRP, AGAP3, AGAP4, AGAP9, AGBL4, AGBL5, AGK, AGMO, AGPS, AGR2, AHNAK2, AHSP, AIF1, AIFM2, AIMP2, AK6, AK8, AKIRIN2, ALDH18A1, ALDH1A2, ALG12, ALG14, ALG8, ALMS1, AMER3, AMMECR1, ANGEL2, ANHX, ANKDD1A, ANKMY2, ANKRD1, ANKRD13A, ANKRD31, ANKRD34C, ANKRD53, ANKRD55, ANKRD65, ANKS1B, ANO1, ANO4, ANP32A, ANXA1, ANXA8, ANXA9, AP2A2, AP3S2, AP5M1, AP5Z1, APC2, APCDD1L, APIP, APLN, APOBEC2, APOBEC3A, APOL6, APPL2, AREG, ARFGEF1, ARFRP1, ARHGAP23, ARHGAP27, ARHGEF18, ARHGEF3, ARHGEF33, ARHGEF37, ARID4A, ARID5A, ARL17A, ARL5B, ARMCX1, ARPIN-AP3S2, ASB18, ASB7, ASB9, ASL, ASTE1, ATAD2B, ATCAY, ATG13, ATIC, ATP13A3, ATP1A3, ATP5ME, ATP5PF, ATP6V0D1, ATP9A, ATPSCKMT, ATRAID, ATRX, ATXN3, ATXN7L3, AUTS2, AVP, AWAT1, B3GALT4, B3GAT3, B3GNT3, B4GALNT4, B4GALT1, BABAM2, BAG4, BAHCC1, BAP1, BATF3, BCAR1, BCAS1, BCAT1, BCL2, BCL2L2-PABPN1, BEST1, BEST2, BEST4, BIK, BIN2, BLOC1S2, BMAL2, BPY2, BRF2, BRIP1, BRK1, BRME1, BST2, BUB1, BYSL, C16orf82, C17orf107, C19orf12, C19orf53, C19orf84, C20orf96, C2orf72, C4B, C4orf36, C6orf132, C7orf57, C9orf57, CA1, CA12, CA4, CA6, CABP2, CABP4, CACNG7, CACNG8, CALHM3, CALML5, CALR3, CAMK1, CAMK2A, CAMK2N2, CAMKK2, CAMTA1, CANT1, CAPN14, CAPRIN1, CAPRIN2, CASP7, CATSPER4, CBY2, CC2D1A, CCDC102A, CCDC102B, CCDC12, CCDC138, CCDC142, CCDC157, CCDC175, CCDC60, CCDC82, CCDC89, CCDC9B, CCL17, CCL8, CCNA2, CCNC, CCNK, CCNT1, CCT6A, CCT8L2, CD1A, CD209, CD44, CD46, CD96, CDC20B, CDC25B, CDH23, CDH4, CDH7, CDK2, CDK2AP1, CDK9, CDKL3, CDKN1B, CDKN2C, CDR2L, CEACAM4, CEBPD, CEBPZ, CELSR3, CENPA, CENPI, CEP57L1, CEP70, CEP89, CFAP206, CFAP210, CFAP43, CFAP45, CFAP70, CFAP74, CFAP77, CFC1, CFD, CFHR5, CGB1, CGB2, CGB3, CHERP, CHMP2A, CHMP4C, CHRAC1, CHRNA2, CHRNB1, CHRNG, CHST10, CHST6, CHTF18, CIB1, CIMAP1B, CIMAP1C, CIMAP3, CIMIP1, CIPC, CISD2, CKAP2, CKAP5, CLASP1, CLASP2, CLDN15, CLDN18, CLDN22, CLEC18A, CLEC1B, CLEC3A, CLK4, CLTA, CLTC, CMKLR1, CMPK2, CMTM5, CMYA5, CNOT3, CNTN5, CNTNAP3, COL4A4, COL6A3, COLEC12, COPE, COPG2, COQ8B, COX4I1, CPA1, CPLANE2, CPNE2, CPNE6, CPNE9, CPSF2, CPSF7, CRACR2A, CREB1, CRHBP, CRK, CROCC, CRYBB1, CRYGC, CRYL1, CRYM, CSF1, CSGALNACT2, CSH2, CSNK2A3, CSPG5, CSRNP2, CSRP2, CST2, CSTF1, CSTF2T, CT47A1, CT47A12, CT47A3, CT47A6, CT55, CTPS1, CTRB2, CTSC, CTU2, CXCL12, CXCL3, CYBA, CYP2D6, CYP4F22, CYP4V2, CYRIB, DAB1, DAND5, DAO, DAP, DAW1, DAXX, DBF4, DBI, DCAF16, DCLK3, DCP1B, DCTD, DDIT4L, DDX10, DDX11, DDX21, DDX49, DDX60, DEFB113, DEFB134, DENND2B, DENND4C, DERL2, DGCR6L, DHH, DHRS13, DHRS4, DHRS7, DHX35, DHX8, DIAPH1, DIS3L, DIS3L2, DLD, DLX5, DLX6, DMAC1, DMRTB1, DMXL2, DNAI3, DNAJB9, DNAJC15, DNAJC19, DNAJC21, DNAJC28, DNAJC7, DNASE1L1, DNASE1L2, DND1, DOK7, DORIP1, DPF1, DPH1, DPY19L1, DPY19L4, DPYD, DPYS, DPYSL4, DRAM1, DUSP7, DUX4, DYRK3, EAF1, ECI2, EDN2, EEF1E1, EEF2, EFCAB12, EFCC1, EFEMP1, EFNA1, EGLN3, EGR4, EID2B, EID3, EIF2S3, EIF4A3, EIF4EBP3, EIF4G2, EIF4H, ELF3, ELK1, ELL3, EME1, EML1, EN2, ENDOD1, ENDOG, ENPP5, ENTPD6, ENTREP3, EOLA1, EPB42, EPC2, EPGN, EPHA3, EPOR, EPPIN, EPPK1, ESPN, ESYT1, ETV1, EVPL, EXOSC7, EZHIP, F2R, F8A2, FAABTP, FAAH2, FAAP20, FAH, FAM117B, FAM174B, FAM180A, FAM184B, FAM186A, FAM20A, FAM219A, FAM219B, FAM86B1, FAM89A, FAT3, FBLN7, FBXL12, FBXO3, FBXO44, FBXO9, FBXW5, FBXW7, FCF1, FCGR1A, FCGR3A, FCHSD1, FDX1, FDX2, FERRY3, FETUB, FFAR4, FGA, FGB, FGF16, FGF6, FGF8, FH, FHIP2B, FMN2, FNDC5, FNTB, FOS, FOXD1, FOXD4, FOXD4L6, FOXE1, FOXL1, FOXL2NB, FPGS, FRMPD2, FTSJ1, FUT4, FUT7, FUT8, FZD10, FZD9, GABBR1, GABRE, GADD45G, GAGE1, GAGE12D, GAPDHS, GARIN2, GATA2, GCG, GCGR, GCSH, GDF5, GDNF, GEMIN5, GEN1, GFRA4, GGCX, GGT7, GGTLC2, GHRL, GIPC1, GIT1, GLA, GLI3, GLIPR2, GLT8D1, GMNC, GNAI2, GNAT3, GNB5, GNGT2, GNPDA1, GOLGA1, GOLGA6L10, GOLGA6L6, GOLGA8N, GOLGA8O, GON4L, GPAM, GPAT4, GPBAR1, GPBP1, GPC6, GPHB5, GPN2, GPR180, GPR37L1, GPR78, GPR84, GPR88, GPRASP3, GPRC5D, GRAMD1C, GREM1, GRP, GRWD1, GSTA1, GTF3C2, GZMK, H1-1, H1-10, H1-5, H1-6, H2AC4, H2AC7, H2AC8, H3-3A, H4C2, H4C5, HACD2, HAO1, HAUS8, HAX1, HBM, HDAC2, HDAC7, HDDC2, HDGF, HDGFL2, HDGFL3, HDLBP, HES4, HEXB, HGS, HIGD1C, HINT1, HIPK3, HIRIP3, HIVEP3, HMCES, HMGCLL1, HMGCS2, HMGN1, HNRNPF, HNRNPM, HOMER3, HOMEZ, HOXA1, HOXB4, HOXB8, HOXC10, HOXC13, HOXD1, HOXD3, HPR, HPS1, HROB, HS3ST3A1, HSF5, HSP90AA1, HSPA6, HSPB6, HTR1B, HTR3B, HTR4, HTR5A, HTR6, HUNK, HUS1B, HVCN1, ICAM3, ICMT, ID1, IFFO1, IFI30, IFITM5, IFNLR1, IFT22, IFT54, IFT70A, IGBP1, IGSF21, IKBKG, IL2, IL36RN, IMPA2, IMPG2, ING3, INHBE, INIP, INO80B, INSIG1, INSL6, INSRR, INTS2, IPO11, IPO5, IPO8, IPO9, IRF1, IRF2BP1, IRF6, IRS1, IRS4, IRX2, ISCA2, ISX, ISY1-RAB43, ITGA11, ITGAL, ITPR1, IWS1, JUNB, KANK4, KAT5, KATNB1, KBTBD8, KCNA10, KCNA6, KCND1, KCNG3, KCNJ1, KCNK10, KCP, KCTD13, KDM2A, KDM5D, KIAA1614, KIF20A, KIF22, KIF27, KIF3A, KIF7, KIR2DL1, KLHL15, KLHL38, KLK12, KLRK1, KPTN, KRABD5, KRIT1, KRT2, KRT27, KRT33A, KRT34, KRT38, KRT6B, KRT77, KRT84, KRT85, KRTAP10-12, KRTAP10-6, KRTAP10-7, KRTAP26-1, KRTAP4-9, KRTAP5-10, KRTAP9-9, KXD1, KYAT1, L2HGDH, L3MBTL4, LANCL2, LAPTM4B, LAT, LCN2, LDHA, LDHAL6A, LDLRAD2, LDLRAD3, LEMD1, LGALSL, LGI2, LGMN, LHFPL3, LIF, LIG3, LILRB1, LIN7A, LIPC, LIPG, LMBR1L, LMF2, LMTK3, LMX1B, LRAT, LRCH4, LRG1, LRP1, LRPAP1, LRPPRC, LRRC14, LRRC25, LRRC37A, LRRC37B, LRRC7, LRTM1, LRTOMT, LSM3, LSM5, LSM7, LTC4S, LYRM7, LYSMD1, LYZL2, M6PR, MACF1, MAD1L1, MAF1, MAFF, MAGEA1, MAGEA6, MAGED2, MAGEE1, MAN1A1, MAOA, MAP2, MAP2K7, MAP3K6, MAP4K3, MAP6, MAP7D3, MAPK12, MAPK8IP1, MAT2B, MBD3, MBD3L4, MC4R, MCF2L, MCF2L2, MCHR2, MCMBP, MCTP1, MCTP2, MDM4, ME3, MED28, MEFV, MEGF10, MEIG1, MEIOC, METTL15, METTL21C, METTL8, METTL9, MEX3A, MFAP3L, MGAM2, MGLL, MGME1, MGST2, MIA, MIB2, MIEF1, MKX, MLN, MMRN2, MMS22L, MOB3C, MOG, MOGAT1, MOGAT3, MON1A, MPHOSPH9, MPLKIP, MPP1, MRPL1, MRPL2, MRPL33, MRPL35, MRPL43, MRPL49, MRPL50, MRPS14, MRPS21, MS4A1, MSANTD2, MSR1, MSTO1, MTA1, MTBP, MTFMT, MTIF2, MTMR1, MTRF1, MTRFR, MUC5B, MVP, MYADM, MYBBP1A, MYBPC2, MYCL, MYEF2, MYH11, MYH6, MYL2, MYO10, MYO1F, MYO3B, MYT1, MZB1, MZT1, NAA25, NABP2, NACA, NADK, NADK2, NAPG, NAPRT, NARS1, NAXD, NBPF15, NBR1, NCDN, NCK1, NCKAP1L, NCKIPSD, NCOR2, NDC80, NDOR1, NDST2, NDST4, NDUFAB1, NDUFS1, NDUFS4, NEU2, NFKBID, NIBAN1, NKG7, NKIRAS2, NLRP3, NLRP5, NLRP6, NLRP8, NME3, NME6, NME7, NMT1, NMUR2, NOD1, NOL10, NONO, NOP2, NOP53, NOP9, NPAS4, NPAT, NPIPA2, NPIPA5, NPIPB6, NPLOC4, NPM1, NPR3, NPTN, NPTX1, NPTX2, NPY4R2, NR0B1, NRG2, NRIP2, NSD3, NSMAF, NSMCE2, NSMCE4A, NSRP1, NT5C3A, NT5DC1, NTAN1, NTF3, NUB1, NUDT6, NUFIP2, NUMB, NUP35, NUP50, NUP62, NUPR2, NWD1, NXN, NYAP1, OCM, OCM2, ODF2, OGFOD3, OLFM2, OLFM3, OMA1, OMG, OR10G2, OR10H4, OR11H1, OR12D3, OR1D2, OR2AT4, OR2B3, OR2L13, OR4F29, OR4F6, OR4K13, OR4N4, OR51D1, OR51V1, OR52E8, OR52I1, OR5D14, OR5I1, OR6C68, OR6K3, OR7E24, OR8D2, OR9A2, OSBP, OSBPL1A, OSGIN1, OSM, OTOA, OTOP3, OTUD1, P2RX7, P2RY10, P4HB, PABPN1, PAFAH1B3, PAG1, PANK4, PARD6B, PARP10, PARP11, PARP15, PAX1, PAX2, PAX9, PBX1, PCBP1, PCBP4, PCDH12, PCDH15, PCDHA10, PCDHA13, PCDHA3, PCDHB13, PCDHB3, PCDHB5, PCDHGA12, PCDHGA7, PDCD11, PDCD2, PDE4A, PDE4DIP, PDLIM3, PDPK1, PDS5A, PDZD9, PDZK1, PEX1, PEX11G, PEX16, PGA3, PGGT1B, PHC2, PHF21A, PHIP, PHOSPHO2-KLHL23, PID1, PIDD1, PIEZO2, PIGA, PIGR, PIGS, PIK3CG, PIK3R4, PINX1, PIP4K2B, PIP4P1, PITPNA, PITPNC1, PITX1, PKP2, PLA2G1B, PLA2G2A, PLA2G4C, PLAAT1, PLAT, PLCB3, PLD6, PLEKHA2, PLEKHA6, PLEKHF2, PLEKHH2, PLEKHM2, PLEKHS1, PLPPR2, PLS1, PLSCR3, PLXDC1, PLXNA2, PMS1, PMVK, PNPLA7, POC1B, POC1B-GALNT4, PODN, POFUT3, POLA1, POLD1, POLD2, POLR1B, POLR1F, POLR2A, POLR2H, POLR2J, POP5, POPDC3, POTEB2, POU4F2, POU5F1, POU5F1B, POU6F1, PP2D1, PPARG, PPDPFL, PPHLN1, PPIAL4E, PPIAL4F, PPIL2, PPL, PPM1D, PPM1H, PPM1L, PPOX, PPP1CB, PPP1R12A, PPP1R15A, PPP1R16A, PPP1R3D, PPP1R7, PPP1R9A, PPP2R1A, PRDM12, PRDX2, PRG4, PRKAA1, PRKAG1, PRKAG2, PRKAG3, PRKAR2A, PRKCA, PRKCZ, PRLR, PROK1, PROSER3, PRPF8, PRPH2, PRR20A, PRR23C, PRRG2, PRRX2, PRX, PSAT1, PSMB2, PSMC3, PSMC5, PSMD13, PSMD9, PSMG2, PSRC1, PTDSS1, PTGER4, PTGFRN, PTH2, PTK6, PTMS, PTPN11, PTPN6, PTPRCAP, PTPRH, PTPRK, PTPRT, PTPRZ1, PTRH1, PUM3, PURB, PWP2, PXMP2, PYCARD, PYGB, RAB21, RAB29, RAB31, RAB3A, RAB4B, RAB5IF, RABAC1, RAD51, RALB, RAMAC, RAN, RANBP3L, RAPGEFL1, RASD1, RASSF2, RBBP8NL, RBM15, RBMY1F, RBP5, RBP7, RBPJ, RC3H1, RCAN3, RCN1, RELT, RENBP, REST, RETREG1, RFC5, RFT1, RGL1, RGPD8, RHEX, RHOB, RHOG, RICTOR, RILP, RIMBP3B, RIMS2, RINT1, RNASEH2B, RNF122, RNF145, RNF168, RNF183, RNF19A, RNF213, RNF224, RNF225, RNF38, ROBO2, ROR2, ROS1, RPA3, RPAP1, RPAP2, RPEL1, RPL11, RPL13A, RPL14, RPL18, RPL26L1, RPL28, RPL3, RPL36, RPL36A-HNRNPH2, RPL7A, RPL9, RPLP1, RPLP2, RPN2, RPP25, RPRM, RPS13, RPS2, RPS23, RPS25, RPS6KA5, RPS9, RPTN, RRP12, RSBN1, RSPO1, RSRC2, RTL8A, RTN1, RTP5, RUBCN, RUMY3, RUVBL1, RYR1, S100A2, S100A5, SAA1, SAC3D1, SACK1C, SAMD15, SAP18, SAR1B, SAT1, SAXO4, SAXO6, SBNO1, SCAF1, SCAF11, SCARB2, SCARF1, SCG5, SCIN, SCN11A, SCN5A, SCNM1, SCO1, SCRN3, SCT, SCTR, SCYL1, SDCCAG8, SDF2L1, SDF4, SDHA, SDR42E1, SEC61G, SECISBP2L, SEH1L, SELENOH, SELENOS, SERINC3, SERPINB4, SERTAD3, SERTM1, SETD1A, SETD6, SEZ6L, SF3B4, SFR1, SFT2D1, SFXN2, SH2B2, SH3PXD2B, SHANK1, SHANK3, SHCBP1L, SHISA2, SHISA6, SHISA7, SIGLEC1, SIL1, SIRT1, SIRT2, SKAP1, SKIDA1, SKIL, SLC10A7, SLC16A6, SLC16A9, SLC17A3, SLC19A3, SLC1A4, SLC22A11, SLC22A12, SLC22A4, SLC25A29, SLC25A45, SLC2A5, SLC2A8, SLC30A1, SLC34A2, SLC35A4, SLC35D2, SLC35F6, SLC35G6, SLC37A3, SLC38A4, SLC39A1, SLC46A1, SLC4A10, SLC4A8, SLC50A1, SLC5A1, SLC60A1, SLC6A2, SLC6A8, SLC75A1, SLC7A2, SLC7A7, SLC9B1, SLX1A, SLX4, SMAD5, SMAD6, SMC2, SMC5, SMDT1, SMG1, SMG9, SMIM20, SMIM7, SMKR1, SMO, SMOX, SMPX, SMR3B, SMURF1, SMURF2, SNAP29, SNN, SNRNP70, SNRPA, SNRPA1, SNRPC, SNX14, SOX13, SOX18, SP140L, SP2, SP6, SPAG11A, SPANXA1, SPANXN5, SPATA13, SPATA31F1, SPATA4, SPC24, SPDYE2B, SPEG, SPIN3, SPINDOC, SPMAP1, SPMIP1, SPOP, SPPL2B, SPRED2, SPRR2B, SPTBN5, SPTLC1, SQOR, SREK1IP1, SS18, SSNA1, SSPN, SSR1, SSTR1, SSTR5, SSU72, ST6GAL1, ST6GALNAC1, ST8SIA1, STARD10, STARD4, STEEP1, STK16, STK38L, STK39, STOM, STT3B, STUM, STXBP5, SUCLA2, SUPT20HL1, SUPT4H1, SUSD1, SYBU, SYCN, SYNPO2, SYNPR, SYT12, SYT15, SYT2, TAAR2, TACR3, TAF10, TAF2, TAF6, TAF9, TAFA4, TANGO6, TARBP1, TAS1R1, TAS2R40, TAS2R8, TASL, TASP1, TATDN2, TBATA, TBC1D13, TBC1D3, TBC1D7, TBCB, TBCD, TBL1Y, TCF12, TCIRG1, TCN2, TCTN1, TCTN3, TDRD5, TEAD4, TECTB, TEP1, TERB2, TESC, TEX10, TEX261, TEX29, TFDP1, TFE3, TFEB, TFG, THEM6, THTPA, THYN1, TIE1, TIGD5, TIMD4, TIMM10, TIMM23, TINF2, TJP1, TLE6, TLR1, TLR5, TLR7, TLR8, TLX1, TM9SF4, TMCO1, TMEM101, TMEM120A, TMEM123, TMEM125, TMEM130, TMEM147, TMEM176A, TMEM205, TMEM230, TMEM247, TMEM248, TMEM252, TMEM253, TMEM52, TMEM64, TMEM86A, TMEM86B, TMEM89, TMLHE, TMPRSS15, TNFAIP8, TNFRSF10D, TNFSF8, TNNI2, TNNT2, TOLLIP, TOMM34, TOMM5, TOPAZ1, TP53RK, TP53TG3, TP53TG3C, TP53TG5, TPH1, TPH2, TPM2, TPP2, TPRG1, TPSG1, TPT1, TPTE, TRA2A, TRABD2A, TRAF3IP2, TRAFD1, TRANK1, TRAPPC1, TRAPPC12, TRAPPC4, TRIM25, TRIM29, TRIM31, TRIM44, TRIM46, TRIM59, TRIM73, TRIM77, TRIM8, TRIML1, TRPC7, TRPV1, TRRAP, TSC1, TSEN54, TSLIG3B, TSNAX, TSPAN17, TSPYL2, TSR3, TSSC4, TTC31, TTC39C, TUBB4B, TUBB6, TUBB8, TUBGCP4, TULP1, TXK, TXN, TXNRD2, TYMP, TYRO3, U2AF1L4, U2AF2, UBA7, UBASH3B, UBE2D1, UBE2I, UBE2L3, UBE2M, UBE2Z, UBQLN2, UBTF, UCP3, UFC1, UFD1, UGT1A10, UGT2B28, UNC119B, UNG, UNKL, UQCRFS1, UQCRQ, URB2, URGCP, USB1, USP12, USP17L11, USP17L12, USP17L15, USP17L24, USP17L25, USP17L29, USP24, USP3, USP46, UTP15, UTP4, UTP6, VEZT, VPREB3, VPS25, VPS26C, VPS9D1, VSNL1, VSTM2B, VWA5A, WAPL, WASHC2C, WDR11, WDR12, WDR25, WDR36, WDR47, WDR55, WDR5B, WDR91, WFDC10A, WFS1, WIPI1, WNK4, WTIP, WWTR1, XAGE1A, XBP1, XCL2, XPNPEP1, XRN2, XRRA1, XYLT1, YEATS2, YWHAQ, YY1, ZBTB1, ZBTB10, ZBTB22, ZBTB37, ZBTB41, ZCCHC2, ZCCHC3, ZDHHC23, ZEB1, ZFY, ZFYVE26, ZFYVE27, ZG16, ZIC2, ZMYM6, ZNF114, ZNF143, ZNF148, ZNF185, ZNF251, ZNF319, ZNF415, ZNF449, ZNF479, ZNF490, ZNF559-ZNF177, ZNF565, ZNF573, ZNF577, ZNF597, ZNF623, ZNF644, ZNF646, ZNF671, ZNF697, ZNF704, ZNF707, ZNF804A, ZNF827, ZNF835, ZNF85, ZNF90, ZNG1A, ZNHIT2, ZNHIT6, ZNRF2, ZP1, ZSWIM6, ZUP1, ZXDA
